Source: Rummagene, which extracts columns of genes from supplementary tables. Genes are given as human symbols even where the study used another organism, and not in the table's order.

Genes (37): ASIC2 AZI2 BMPER C1QTNF7 CDC50A CELF1 CLYBL DNAJC5B DPP10 EXOC1 EXOC6B FADS6 FIG4 GABRA1 GPD1 GULP1 HACD2 IL2RA ITPR1 LRRC17 LRRFIP1 MICU1 PCOLCE2 PKNOX2 PLCB1 PLCG1 PLXDC2 SH3RF1 SHOC2 ST3GAL1 STK39 STX3 SYT1 TECRL TNS1 TRPC4 TXNL1
Column: 1471-2164-11-232-S5.XLSX-ST3-Unnamed_7
Caption: The sizes of the identified CNVs ranged from **5**  Additional file 5Supplementary Table S4  Click here for file

Genes (307): ACKR3 ACO1 ACTR3 ADAM12 ADD2 ADGRL3 ADGRL4 AGA AGO2 ALCAM ANXA1 ANXA5 AP1S3 API5 APP ARHGAP15 ARHGAP24 ARL15 ARL6IP6 ARMC3 ARPC1B ATF7IP ATG4D B3GALT2 BCAS1 BCHE BRI3BP C1QTNF7 CAND1 CAPZA3 CASP4 CCDC59 CCND1 CD38 CD82 CD83 CDH18 CDH9 CDSN CEP57 CERS3 CES2 CHD2 CHMP2B CHMP4C CHORDC1 CHRM2 CHRM3 CHRNA7 CLDN18 CNTN5 CNTNAP3 COMMD9 CPPED1 CPZ CRCT1 CRTAM CSMD3 CSNK1G2 CTNNA2 CTPS1 CTSB CWC15 CXCL2 CYP2E1 DAP DDX20 DERL1 DHX36 DICER1 DLK1 DMRT1 DNAJC12 DNAJC3 DPYSL2 ECT2 EDN1 EDNRA EIF3J ELMOD1 ELOVL5 EPB42 EPM2A ERO1A ETS2 ETV6 EXOC1 EYA2 FBXL20 FCGR3A FDX1 FH FTH1 FUT9 FZD1 GABRA2 GABRA4 GABRP GALNT13 GAN GBE1 GGH GHITM GINS3 GJA1 GLRX3 GLRX5 GLUL GNAL GOT2 GPC5 GPI GPR37 GPR65 GPX5 GRAMD2B GTF2A2 GULP1 HAO1 HINT1 HMGXB4 HNMT HS3ST5 HSD17B4 HTATIP2 IKZF1 IKZF2 IL6R IPMK KCNK1 KCNK17 KHDRBS3 KLF5 KLHL2 KRTAP13-1 LCMT1 LHX9 LIPC LIPF LMAN1 LMBRD1 LMCD1 LMO4 LNX1 LRRC3B LRRC8C LSM6 MAEL MAP3K7 MAPK7 MAPRE2 MAT2B MATN1 MBL2 MBNL2 MCPH1 MCTP2 MED30 MEP1B MGAT4A MIS18A MMACHC MOCOS MOSPD2 MPP7 MRPL22 MRPL39 MRPL46 MRPS9 MS4A1 MSH3 NCAM1 NCAPG NCF4 NEFL NFIA NFIB NFKBIA NR4A2 NRG1 NRSN1 NTF3 NUB1 NUDT12 NXPH1 NXT1 OLFML1 OOEP OR10H1 OR4X1 OXR1 PAK1 PANK3 PCDHA13 PDCD5 PIK3R1 PJA2 PLAC9 PLCG1 PLEKHF2 POLE4 POLR1E POLR1F POLR2D POMGNT1 PPIE PPP1R14C PPP2R3A PPP3CA PREP PSMD5 PSPC1 PSTPIP2 PTGS1 PTMA PTPN18 QTRT2 R3HDM2 RAB12 RAB21 RAB2A RAN RARS1 RBFOX1 RBM19 REEP5 RGS13 RHOBTB1 RINT1 RIPK2 RNFT1 RNPC3 RPE65 RRP15 RSL24D1 RTN4 RXRG RXYLT1 SAMSN1 SCGN SCN9A SEC22B SEC23A SEH1L SERGEF SERPINB8 SLC15A4 SLC17A6 SLC35A5 SLC44A3 SLC6A1 SLC8A1 SLCO2B1 SMARCA5 SMTN SNAP25 SNAPC3 SNUPN SPDL1 SRP9 STEAP2 STK17B STK39 SULT1C4 SV2B SVIL SYT1 TAFA5 TARS3 TAS2R1 TAS2R42 TASP1 TBCC TCP11L2 TECRL TEKT3 TFAP2A TFF2 TM2D2 TMCC3 TMCO5A TMEFF2 TMEM106B TMEM225 TMEM43 TMEM51 TMEM60 TMSB4X TNFAIP8 TPM1 TRDN TRIM27 TRIO TSC22D2 TSHR TSN TTC21B TTC29 TYRP1 URB2 USP38 YWHAB ZFP64 ZNF274 ZNF33B ZNF419 ZWINT
Column: 1471-2164-11-232-S5.XLSX-ST3-Unnamed_8
Caption: The sizes of the identified CNVs ranged from **5**  Additional file 5Supplementary Table S4  Click here for file

Genes (161): ACO1 ACTR3 ACVR2A ADGRL3 ADK AGA ALCAM ANTXR2 ARF5 ARHGAP15 ARHGEF10L ARHGEF5 ARL6 ATOH1 ATP1A1 ATP1B1 ATP9B B3GALNT1 B3GNT2 BANF1 CADM1 CASP4 CD34 CDC50A CDH6 CDH9 CENPW CEP43 CFH CHMP2B CHN2 CHRM3 CIPC CITED2 CNTN5 COBL COP1 COX7C CREB1 CSMD3 CTNNA3 CXCL2 CXCR4 CYLC2 CYLD DAP DERL1 DPP10 DSC1 DUSP26 ECT2 EPB42 ERLIN2 EXOC1 F11 F7 FARSB FBXL3 FHIT FTMT GABRA2 GADD45GIP1 GATB GPC5 GRB14 GYPC HGF HINT1 HNMT HPS1 IGFBPL1 IMPG1 IRX4 ITGA4 JAKMIP1 KCNIP4 KLF5 KLF6 LHX1 LHX9 LIM2 LMCD1 LSM5 LSM8 MAF MAP3K7 MAT2B MC4R MDK MOSPD2 MRPL46 MRPS30 MYOM2 NCAPG NDST3 NEUROD1 NKIRAS1 NR4A2 NSG2 NXPH1 OR4X1 OSTF1 PCP4 PDIA4 PLA2G4A PLCD1 POMC POU1F1 PPIF PPP1R12A PPP1R14C PREP PRMT7 PSMC1 PTGR3 R3HDM2 RAB21 RAB28 RIMS2 RIOX2 RMDN2 RNPC3 RPE65 RPS29 RXRG SBDS SLC25A31 SLC39A4 SLC6A15 SLC8A1 SNX6 SOCS5 ST8SIA3 STEAP2 STK3 STX19 SV2B TAFA5 TBC1D19 TECRL THBS4 THUMPD1 TMCO5A TMEM168 TMEM225 TMEM60 TMPRSS15 TOMM20 TRAPPC12 TRPC3 TSPAN14 TTC5 TYRP1 UBAP1 UGT8 USP50 XPNPEP1 ZC3H14 ZC3H8 ZNF622 ZNF644
Column: 1471-2164-11-232-S2.XLSX-ST2-Unnamed_9
Caption: CNVs in cattle (Additional file 1; table s1). One sample contained an average of 3.**2**  Additional file 2Supplementary Table S2  Click here for file

Genes (150): ACO1 ACVR2A ADGRL3 ADK AGA AMPH ANXA1 ANXA3 ARHGAP15 ARHGEF10L ARPC1B ATOH1 ATP1A1 ATP9B B3GNT2 CADM1 CAMK1G CDC42EP3 CDC50A CDH6 CDH9 CFH CHN2 CHODL CITED2 CNTN5 COP1 CPO CSMD3 CXCL2 CYLD DERL1 DMP1 DPP10 DPT DSC1 DUSP26 EIF3H EPB42 EXOC1 F11 FBXL3 FBXW7 FHIT FTMT FUT9 GABRG1 GBE1 GNAI1 GOT1 GPR37 GRIA4 GRM3 HAPLN1 HGF HINT1 HNMT HS3ST1 IER2 IMPG1 INHBA ISL1 ITGA4 ITPRIP KCNIP4 KCNK1 KCNMB2 KIF3C KLF6 LHX9 LIM2 LMCD1 LRRC3B LRRC40 LRRFIP2 LSM5 MAT2B MC4R MDFIC MDK MED10 MPC1 MRM1 MRPL39 MYOM2 NCAPG NDST3 NFKBIZ NMD3 NOCT NR4A2 NSG2 NXPH1 OR4X1 PCP4 PDE1A PDIA4 PLA2G4A POU1F1 PPP1R12A PPP3R2 PREP PRMT7 PSMC1 PTGR3 R3HDM2 RAB21 REEP3 REG3A RIMS2 RIOX2 RNPC3 RPS24 RSL24D1 RSPO3 RXRG SAA4 SBDS SLC25A31 SLC38A11 SLC66A2 SLC6A15 SLC8A1 SNX6 SOCS5 SRI STK3 STX19 SV2B TBC1D19 TBC1D22A TCAF1 TGDS THBS4 TRAPPC12 TRIO TRPC3 TSN TSPAN14 TTC5 TXNL1 TYRP1 UBAP1 UNCX UPK3A WWOX ZC3H14 ZC3H8 ZNF622 ZNF644
Column: 1471-2164-11-232-S2.XLSX-ST2-Unnamed_11
Caption: CNVs in cattle (Additional file 1; table s1). One sample contained an average of 3.**2**  Additional file 2Supplementary Table S2  Click here for file

Genes (146): ACTR3 AIG1 ALCAM ANKH ANTXR2 APLNR AREG ARF5 ARGLU1 ARHGEF5 ARL6 ATP1B1 ATP9B B3GALNT1 B3GALT2 BANF1 BCHE BCL2L11 BUD13 CASP4 CCNC CD34 CDH1 CDH18 CDH9 CENPW CEP43 CHMP2B CHRM3 CIPC CLASRP CNDP1 COBL COX7A2L COX7C COXFA4 CREB1 CSMD3 CTHRC1 CTNNA3 CXCR4 CYLC2 DAP DCTD DGCR6L DUSP29 ECT2 EPCAM ERLIN2 EXOC1 F7 FARSB FRG1 GABRA2 GADD45GIP1 GALNT13 GATB GHITM GNPNAT1 GOLM2 GPC5 GRB14 GTF2IRD2 GYPC HAS2 HGF HPS1 HSD17B4 IDI1 IGFBPL1 IMPG1 IRAK1BP1 IRX4 ISOC1 JAKMIP1 KCNIP4 KCNK2 KDSR KLF5 LHX1 LPCAT4 LRRC8D LSM8 MAF MAP3K7 MCPH1 MOSPD2 MRPL46 MRPS30 MSX2 MX2 MYF6 NEUROD1 NEUROD6 NKIRAS1 NTS NUDT2 NUF2 NXPH2 OLFM3 OSTF1 PLCD1 POMC PPARGC1A PPIF PPP1R14C PROS1 PSMC1 PTGR3 R3HDM2 RAB28 RABIF RARS1 RBL2 RCC2 RIDA RMDN2 RPE65 RPS29 SCEL SEMA3C SLC39A4 SNX6 SPRY1 ST3GAL6 ST8SIA3 STEAP2 SYBU TAFA5 TAX1BP1 TECRL THUMPD1 TMCO5A TMEM168 TMEM17 TMEM225 TMEM60 TMPRSS15 TOMM20 TRIM21 UBE2E3 UGT8 USP50 XPNPEP1 ZEB2 ZNF746
Column: 1471-2164-11-232-S2.XLSX-ST2-Unnamed_13
Caption: CNVs in cattle (Additional file 1; table s1). One sample contained an average of 3.**2**  Additional file 2Supplementary Table S2  Click here for file

Paper: PMC2859865
